Paper: PMC8800567
Gene lists read by software from the paper's tables and supplementary files (Rummagene). Names were converted to human gene symbols, whatever the organism studied; row order is not kept.

Column: cmar-14-303.nxml--Immunophenotype
Caption: samples at diagnosis was evaluated in 194 patients. The immunophenotypic results are listed in **Table 2**  Immunophenotypic Analysis of Bone Marrow Blasts Between the Two GroupsCD34CD38CD117HLA-DRCD33CD13CD123CD7CD11bCD15CD56CD64CD71
Genes (11): ANPEP, CD33, CD34, CD38, CD7, FCGR1A, FUT4, IL3RA, KIT, NCAM1, TFRC
